Source: Rummagene, which extracts columns of genes from supplementary tables. Genes are given as human symbols even where the study used another organism, and not in the table's order.

Genes (1176): A1BG AARS1 ABCE1 ABCF1 ABHD10 ABHD14B ACAA2 ACAD8 ACAD9 ACADM ACADS ACADSB ACADVL ACAT1 ACBD3 ACO1 ACO2 ACOT13 ACSF3 ACSS1 ACTB ACTBL2 ACTC1 ACTL6A ACTN1 ACTN4 ACTR2 ACTR3 ADAR ADPGK ADRM1 AFG3L2 AGK AHCY AHNAK AIFM1 AIMP2 AK2 AK3 AKR1A1 ALAD ALDH16A1 ALDH18A1 ALDH1B1 ALDH1L2 ALDH2 ALDH5A1 ALDH6A1 ALDH9A1 ALDOA ALDOC ALG2 AMBP ANKHD1 ANP32A ANP32B ANP32E ANXA1 ANXA11 ANXA2 ANXA5 ANXA6 ANXA7 AP1G1 AP2B1 AP2M1 AP3B1 AP4M1 APEH APEX1 APMAP APOD APOL2 APOO APRT ARCN1 ARF3 ARF4 ARF5 ARHGAP1 ARHGAP4 ARHGDIA ARHGDIB ARHGEF2 ARL1 ARL6IP5 ARL8B ARPC1B ARPC2 ARPC3 ARPC4 ARPC5 ARPC5L ARSA ASAH1 ASS1 ATAD3A ATAD3C ATIC ATL3 ATP13A1 ATP1A1 ATP1B3 ATP2A2 ATP2A3 ATP5F1A ATP5F1B ATP5F1C ATP5F1D ATP5ME ATP5MF ATP5MG ATP5PB ATP5PD ATP5PO ATP6V0D1 ATP6V1A AUH B2M B4GALT5 BANF1 BCAP31 BCAT2 BCKDHA BCKDHB BCS1L BDH1 BLMH BLVRB BOLA2 BPNT1 BST2 BUB3 C1QBP CA1 CAD CALR CAMP CAND1 CANX CAP1 CAPG CAPN1 CAPNS1 CAPZA1 CAPZA2 CAPZB CARS1 CAT CBR1 CBR4 CBX3 CCAR2 CCDC47 CCDC51 CCT2 CCT3 CCT4 CCT5 CCT6A CCT7 CCT8 CD38 CD44 CD47 CD48 CD53 CD59 CD63 CD74 CDC37 CDC42 CDK5RAP3 CFAP91 CFL1 CHCHD3 CHID1 CIRBP CISD2 CKAP4 CLIC1 CLIC4 CLPP CLPTM1 CLPTM1L CLTC CMPK1 CNBP CNDP2 CNP CNPY2 COMT COMTD1 COPA COPB1 COPB2 COPE COPG1 COPS5 COQ6 CORO1A CORO1C COX4I1 COX5A COX5B COX6C COX7A2 COXFA4 CPNE3 CPOX CPT1A CPT2 CRAT CRYZ CS CSK CSTB CTSB CTSC CTSD CTSG CTSS CTSZ CYB5B CYB5R1 CYB5R3 CYBC1 CYC1 CYCS DAD1 DARS1 DARS2 DAZAP1 DBT DCPS DCXR DDB1 DDOST DDRGK1 DDT DDX1 DDX17 DDX21 DDX39A DDX39B DDX3X DDX3Y DDX5 DDX6 DECR1 DEFA1 DES DGLUCY DHRS4 DHRS7 DHX15 DHX9 DIABLO DIRAS2 DKC1 DLAT DLD DLST DNAH9 DNAJA3 DNAJB11 DNAJC1 DNAJC10 DNAJC3 DNM1L DNPEP DPAGT1 DPM1 DPM3 DPP3 DPP7 DRG1 DUT DYNC1H1 DYNLL1 ECH1 ECHS1 ECI1 EEF1A1 EEF1B2 EEF1D EEF1G EEF2 EFTUD2 EHBP1L1 EHD1 EIF2S1 EIF2S2 EIF2S3 EIF3A EIF3B EIF3C EIF3D EIF3E EIF3F EIF3G EIF3M EIF4A1 EIF4A2 EIF4A3 EIF4B EIF4E EIF5A EIF6 ELANE ELAVL1 EMC1 EMC2 EMD EML2 ENO1 ENO2 EPHX1 EPRS1 EPX ERAP1 ERGIC1 ERGIC2 ERGIC3 ERH ERLEC1 ERLIN2 ERO1A ERP29 ERP44 ESYT1 ETF1 ETFA ETFB ETFDH ETHE1 EVI2B EZR F11R FABP5 FAF2 FAHD2A FAM162A FAM3C FARSA FARSB FBL FBP1 FCGR2B FDXR FERMT3 FGA FGB FGG FH FIS1 FKBP11 FKBP2 FLNA FLOT1 FLOT2 FN3KRP FNDC3A FTH1 FTL FUBP1 FUCA1 FUS FXR1 G3BP1 G6PD GANAB GAPDH GAR1 GART GATD3 GBA1 GCA GCDH GCN1 GDI2 GET3 GFM1 GFPT1 GGH GHDC GLB1 GLG1 GLO1 GLS GLUD1 GMPPA GMPPB GMPS GNAI2 GNAI3 GNAS GNB1 GNB2 GOLGA2 GOLGB1 GOLT1B GORASP2 GOT1 GOT2 GP1BA GP1BB GPD2 GPI GPS1 GPX1 GRHPR GRPEL1 GSR GSTK1 GSTM2 GSTO1 GSTP1 GUSB H1-10 H1-2 H1-5 H2AC12 H2AZ1 H2BC11 H2BC12 H3-3A H3C1 H4C1 HADH HADHA HADHB HAGH HBA1 HBB HDAC1 HDDC3 HDGF HDHD3 HDLBP HEXA HEXB HIBADH HIBCH HINT1 HINT2 HK1 HLA-B HLA-C HM13 HMGB1 HMGB2 HMGCL HNRNPA0 HNRNPA1 HNRNPA2B1 HNRNPA3 HNRNPC HNRNPD HNRNPDL HNRNPF HNRNPH1 HNRNPH3 HNRNPK HNRNPL HNRNPM HNRNPR HNRNPU HNRNPUL1 HNRNPUL2 HP HP1BP3 HPX HSD17B10 HSD17B12 HSD17B4 HSD17B8 HSDL2 HSP90AA1 HSP90AB1 HSP90B1 HSPA13 HSPA1B HSPA1L HSPA4 HSPA5 HSPA6 HSPA8 HSPA9 HSPB1 HSPD1 HSPE1 HYOU1 IARS1 IARS2 ICAM1 ICAM3 IDE IDH1 IDH2 IDH3A IDH3B IDH3G IDUA IFI16 IGF2R IL16 IL36B ILF2 ILF3 IMMT IMPA1 IMPDH2 ING5 IPO5 IQGAP1 IRF4 ISG15 ISG20 ISOC1 ITGA2B ITGA4 ITGAM ITGB2 ITGB3 IVD JCHAIN KARS1 KHDRBS1 KHSRP KPNB1 KRT1 KRT10 KRT14 KRT2 KRT5 KRT6B KRT74 KRT84 KRT9 LACTB LAMP1 LAMP2 LAMTOR3 LAP3 LARS1 LCN2 LCP1 LDHA LDHB LETM1 LGALS1 LIG3 LMAN1 LMAN2 LMNA LMNB1 LMNB2 LNPEP LONP1 LPAR3 LRPPRC LRRC47 LRRC59 LRRC9 LRRK1 LTA4H LTF LUC7L2 LYN LYPLA1 LYPLAL1 LYZ MACF1 MACROH2A1 MAGOH MAGT1 MAN2A1 MAN2B1 MANF MAPRE1 MARCKS MAT2A MAT2B MATR3 MBLAC2 MCCC1 MCCC2 MDH1 MDH2 ME2 MEPE MESD MGAT1 MGST3 MICOS13 MIF MLEC MMP9 MMUT MOGS MPC2 MPDU1 MPO MPST MPZL1 MRE11 MRPL37 MRPS2 MRPS23 MSH3 MSN MT-CO2 MTAP MTCH2 MTDH MTHFD1 MVP MX1 MYDGF MYH14 MYH9 MYL12A MYL6 MZB1 NADK2 NAGK NAMPT NANS NAP1L1 NAPA NARS1 NAXE NCAM1 NCLN NCSTN NDUFA10 NDUFA11 NDUFA12 NDUFA13 NDUFA2 NDUFA5 NDUFA6 NDUFA7 NDUFA9 NDUFAF3 NDUFAF4 NDUFB10 NDUFB3 NDUFB4 NDUFB5 NDUFS1 NDUFS2 NDUFS3 NDUFS4 NDUFS5 NDUFS6 NDUFS7 NDUFS8 NDUFV1 NDUFV2 NHERF1 NIF3L1 NIPSNAP1 NIPSNAP3A NIT2 NME1 NME2 NME3 NNT NOMO3 NONO NOP56 NOP58 NPEPPS NPM1 NSF NUCB2 NUCLEOLIN NUDT19 NUDT21 NUMA1 NUP155 NUP210 NUP93 OCIAD1 OCIAD2 OFD1 OGDH OLA1 OLFML1 OPA1 OS9 OTUB1 OXCT1 P4HB PA2G4 PABPC1 PABPC4 PAFAH1B2 PAFAH1B3 PAICS PARK7 PARP1 PCBP1 PCBP2 PCDH15 PCK2 PCMT1 PCYOX1 PDCD4 PDCD6 PDCD6IP PDHA1 PDHB PDHX PDIA3 PDIA4 PDIA5 PDIA6 PDK1 PDLIM5 PDXK PEBP1 PECAM1 PEPD PFKL PFN1 PGAM1 PGAM2 PGAM5 PGD PGK1 PGLS PGM1 PGM2 PGRMC2 PHB1 PHB2 PHGDH PITRM1 PKM PLCG2 PLCH1 PLEC PML PMPCA PMPCB PNP PNPT1 POPDC1 POTEE PPA1 PPA2 PPIA PPIB PPOX PPP1CA PPP1CC PPP1R7 PPP2R1A PRCP PRDX1 PRDX2 PRDX3 PRDX4 PRDX5 PRDX6 PREB PRG2 PRG3 PRKAR1A PRKAR2A PRKCSH PRKD2 PRKDC PRMT1 PRPF19 PRPF8 PRPS2 PRR23D1 PRRC1 PRSS1 PRTN3 PSAT1 PSIP1 PSMA1 PSMA2 PSMA3 PSMA4 PSMA5 PSMA6 PSMA7 PSMB1 PSMB10 PSMB2 PSMB3 PSMB4 PSMB6 PSMB8 PSMB9 PSMC1 PSMC2 PSMC3 PSMC4 PSMC5 PSMC6 PSMD1 PSMD11 PSMD13 PSMD14 PSMD2 PSMD5 PSMD7 PSMD8 PSME1 PSME2 PSPC1 PTBP1 PTGES2 PTGES3 PTK2B PTPMT1 PTPN6 PTRH2 PURA PUS1 PYCR1 PYGB QPCTL RAB10 RAB11A RAB11B RAB14 RAB18 RAB1A RAB1B RAB21 RAB2A RAB5A RAB5C RAB6A RAB7A RAB8A RAC2 RACK1 RAD50 RALY RAN RAP1B RAP2B RARS1 RBM14 RBMX RCC1 RCC2 RCN1 RDH11 RDH14 RECQL5 REEP5 RHOA RHOC RIT2 RMDN3 RNASE3 RNH1 RNPEP RO60 RPL10 RPL10A RPL11 RPL12 RPL13 RPL13A RPL14 RPL15 RPL18 RPL18A RPL22 RPL23 RPL23A RPL24 RPL26 RPL27 RPL27A RPL28 RPL3 RPL30 RPL35A RPL38 RPL4 RPL5 RPL6 RPL7 RPL7A RPL8 RPL9 RPLP0 RPLP1 RPLP2 RPN1 RPN2 RPS10 RPS11 RPS12 RPS13 RPS14 RPS15A RPS16 RPS17 RPS18 RPS19 RPS2 RPS20 RPS21 RPS23 RPS24 RPS25 RPS26 RPS27 RPS28 RPS3 RPS3A RPS4X RPS5 RPS6 RPS7 RPS8 RPS9 RPSA RRBP1 RSL1D1 RSU1 RTCA RTCB RTN3 RTRAF RUSF1 RUVBL1 RUVBL2 S100A8 S100A9 SACM1L SAMHD1 SAMM50 SAP18 SAR1A SAR1B SART3 SCAMP2 SCAMP3 SCARB2 SCCPDH SCFD1 SCRN1 SDF2L1 SDHA SDHB SEC11A SEC11C SEC13 SEC22B SEC23A SEC24A SEC24C SEC24D SEC31A SEC61A1 SEC61B SEC62 SEC63 SEL1L SEPTIN7 SERPINA3 SERPINB1 SERPINB9 SET SF3B1 SF3B2 SF3B3 SFPQ SFXN1 SHMT2 SLC1A4 SLC1A5 SLC25A1 SLC25A11 SLC25A12 SLC25A20 SLC25A24 SLC25A3 SLC25A4 SLC25A5 SLC25A6 SLC39A7 SLC3A2 SLC44A1 SLC4A1 SMC3 SMCHD1 SND1 SNRPA1 SNRPB SNRPD2 SNRPD3 SNRPE SNU13 SNX2 SOD1 SOD2 SPCS2 SPCS3 SPN SPTAN1 SPTBN1 SQOR SRM SRP14 SRP68 SRP72 SRPRA SRPRB SRSF1 SRSF2 SRSF3 SRSF6 SRSF7 SSB SSBP1 SSR1 SSR4 SSRP1 ST6GAL1 STAT1 STIM1 STIP1 STOM STOML2 STT3A STT3B STX7 SUB1 SUCLA2 SUCLG1 SUCLG2 SUMO2 SURF4 SYNCRIP SYNJ2BP TALDO1 TAP2 TAPBP TARDBP TARS1 TBL2 TBXAS1 TCHH TCP1 TECR TES TF TFAM TFG TFRC THBS1 THYN1 TIMM44 TIMM50 TKFC TKT TLN1 TM9SF2 TM9SF4 TMED1 TMED10 TMED2 TMED4 TMED5 TMED7 TMED9 TMEM109 TMEM11 TMEM126A TMEM198 TMEM205 TMEM214 TMEM256 TMEM33 TMEM43 TMPO TMT1A TMX1 TMX3 TOMM40 TOMM70 TOP1 TOP2B TOR1AIP1 TPD52 TPI1 TPM4 TPP1 TPP2 TPR TRA2B TRAM1 TRAP1 TRIM25 TRIM28 TRIM9 TRMT112 TRNT1 TSPO TST TUBA1B TUBA4A TUBB TUBB4B TUFM TXN TXNDC5 TYMP U2AF1 U2AF2 UAP1 UBA1 UBA5 UBC UBE2J1 UBE2M UBE2N UBE2V2 UBXN4 UCHL1 UFC1 UFL1 UFSP2 UGGT1 UGP2 UPF1 UQCR10 UQCRB UQCRC1 UQCRC2 UQCRFS1 UQCRQ USO1 USP14 USP5 USP7 VAMP3 VAPA VARS1 VAT1 VCL VCP VDAC1 VDAC2 VDAC3 VIM VLDLR VPS29 VPS35 WARS1 WDR1 XRCC5 XRCC6 YARS1 YWHAB YWHAE YWHAG YWHAH YWHAQ YWHAZ ZBTB33
Column: PMIC-25--s003.xlsx-Proteomics_DEA-Unnamed_3

Genes (1373): A1BG A2M ABCA3 ABCC1 ABHD5 ABRACL ACAD10 ACAD8 ACE2 ACIN1 ACKR3 ACOT11 ACOX3 ACP3 ACRV1 ACSM2B ACSS3 ACTR3B ACY1 ACYP2 ADAM22 ADAM32 ADAM8 ADAM9 ADCY10 ADCY9 ADGRA1 ADGRF4 ADGRL1 ADI1 ADIPOR1 AFF1 AFG1L AGBL1 AGT AIFM2 AIG1 AK1 AK7 AKAP11 AKAP13 AKAP5 AKNA AKTIP ALCAM ALDH9A1 ALG1 ALPK3 AMER3 AMPD3 ANAPC15 ANKDD1A ANKRD10 ANKRD12 ANKRD18B ANLN ANO10 ANTXR2 AOAH AOC1 AP1S2 AP4S1 APBB2 APLP1 APOL3 APOL4 ARAP1 ARC ARFGEF3 ARGLU1 ARHGAP11A ARHGAP23 ARHGEF40 ARHGEF7 ARID3B ARL2BP ARMCX1 ASAH1 ASAH2B ASIP ASMT ATAD2 ATAD3A ATAD5 ATE1 ATF6 ATM ATOSB ATP13A5 ATP1A4 ATP2A1 ATP5F1A ATP5MG ATP6V1C2 ATP6V1G2 ATP8B2 ATRAID ATRX ATXN3 AUH AVPI1 AZGP1 B2M B3GAT3 B3GNT8 B3GNT9 BACE2 BAG6 BAGE BAIAP2 BAMBI BASP1 BAZ1B BBS9 BCAS1 BEND7 BIK BIRC2 BIRC3 BIRC5 BLACAT1 BMP7 BMP8A BMP8B BOC BORCS6 BPNT2 BRCA2 BRD7 BRIP1 BRMS1 BSCL2 BSND BTD BTG1 BTG4 BUB1B BUD13 C12orf75 C14orf132 C14orf39 C18orf54 C1QTNF6 C1S C1orf54 C22orf42 C2CD3 C3AR1 C9orf43 CABIN1 CABLES1 CACNB3 CALHM1 CALHM6 CALR CAMK1 CAPN2 CAPN9 CAPS2 CAPZB CARMIL2 CASZ1 CAT CATSPER3 CATSPERG CBLN1 CCDC102B CCDC12 CCDC149 CCDC160 CCDC7 CCDC82 CCDC88C CCL21 CCL7 CCNC CD320 CD63 CD69 CD80 CDC14B CDC25C CDC42BPA CDC45 CDC7 CDCA4 CDCA5 CDCA8 CDH16 CDH2 CDHR2 CDK11B CDK5RAP2 CDK6 CDKN1C CDKN3 CDPF1 CELSR1 CENATAC CENPI CENPK CENPM CENPU CEP15 CEP152 CEP164 CEP192 CEP250 CEP295 CEP57 CEP72 CERCAM CERK CERS2 CES3 CFAP210 CFAP298 CFAP54 CFAP58 CFAP65 CFAP91 CHCHD7 CHD7 CHD8 CHEK1 CHKA CHL1 CHN2 CHORDC1 CHST10 CHST2 CHST5 CIB3 CITED2 CLBA1 CLDN12 CLDN23 CLIC5 CLMN CLN3 CLPB CLSPN CMTM4 CNGA3 CNKSR2 CNTRL COA1 COA4 COBLL1 COL5A2 COLGALT1 COMMD3 COPS8 COPZ2 CORIN CPAP CPED1 CPSF4 CPXCR1 CPXM2 CR2 CREBZF CSNK1E CSPG4 CST3 CST6 CT55 CTSC CWF19L2 CXCR4 CXorf58 CYB5D1 CYB5R2 CYP2C8 CYP4F11 CYP4F2 CYP4F3 CYP7A1 CYSLTR2 CYTH1 DAG1 DAPK2 DBNL DCC DCD DCHS1 DCK DCPS DDI2 DDRGK1 DDX10 DDX11 DDX27 DDX3Y DEFB103B DEFB108B DEFB121 DENND11 DEPDC1B DEPDC5 DEPP1 DERL2 DERL3 DGKD DHRS7 DHRS9 DHX32 DHX35 DHX8 DIAPH3 DIDO1 DIPK1B DIS3 DIS3L2 DLGAP5 DMAC2L DMD DMGDH DNA2 DNAH14 DNAH2 DNAJC12 DNAJC17 DNAJC27 DNHD1 DNMT1 DOCK9 DPM3 DSG2 DSP DTNA DUSP16 DUSP5 DYRK3 EBF2 EDEM3 EDIL3 EDNRB EFCAB11 EFCAB6 EFS EHMT1 EIF1AY EIF5A ELAC2 ELAVL3 ELMOD3 ELOA2 ELOVL4 EMC6 EML3 EMP2 EMP3 ENKUR ENPP4 EPB41L4B EPB41L5 EPC1 EPO EPPIN EPSTI1 ERLEC1 ERN2 ERVFRD-1 ESCO2 ESRP1 ETHE1 ETS1 ETV6 EVI2A EVI2B EWSR1 EXO1 EXOC4 FAM114A1 FAM117A FAM171A1 FAM181B FAM216A FAM236A FAM76A FAM76B FAM78B FANCB FANCD2 FANCI FANCM FBXO24 FBXO6 FBXW10 FBXW10B FCGR2B FCGR2C FCHSD2 FCRL5 FGF19 FGF20 FGL2 FHIT FIBIN FICD FKBP10 FKBP11 FKBP3 FLI1 FLT1 FMN2 FMR1 FNBP1 FNBP4 FOXK1 FOXM1 FOXO3 FRK FRMD4B FRRS1 FTL FUCA2 FXYD3 G6PC3 GABARAP GABPB1 GABRA4 GAL3ST1 GALNT12 GALR2 GARNL3 GAST GATA3 GBA1 GCC1 GCLM GCNT3 GCNT4 GDPD1 GET1 GFAP GFPT1 GGCT GGCX GGTA1 GIGYF1 GIMAP1 GIMAP8 GINM1 GINS4 GLI3 GLIPR1 GLMP GLP2R GLT8D2 GNA13 GNA14 GNAL GNAQ GNB5 GNG7 GNPNAT1 GNPTAB GOLGA8N GOT2 GPAT3 GPATCH2L GPC3 GPR108 GPR15LG GPR37 GPRC5A GRHL1 GRIK4 GRIK5 GRIPAP1 GRK5 GRPR GRTP1 GSE1 GSTT1 GTF2IRD2 GTPBP6 GUCA1A GUCA1C H1-5 H2AC16 H2AC25 HAAO HAPSTR2 HAS3 HAX1 HCLS1 HDX HECTD1 HECTD2 HELLS HERC2 HERPUD1 HEY2 HID1 HIP1 HJURP HLA-B HLA-C HLA-DMB HLA-DOB HLA-F HLF HMGB1 HMGN2 HNRNPD HNRNPUL2 HORMAD1 HPCA HRC HROB HS3ST3B1 HSD11B1L HSD17B11 HSD17B14 HSFY1 HSP90B1 HSPA13 HSPA2 HSPA4L HSPA5 HSPB1 ID1 IDUA IFI44 IFI44L IFIH1 IFNAR1 IFNGR1 IGF1R IGSF8 IKBIP IKBKB IKBKE IKZF1 IL10RA IL16 IL17RC IL18BP IL1A IL1RAP IL6R ILF3 INPP5B INTS4 IPO5 IQCK IRAK2 IRF4 ISG20 ISL1 ISM1 ITFG2 ITGB8 ITM2C ITPR2 JAM3 JHY KANSL1 KAT6A KATNB1 KCNIP2 KCNJ3 KCNK6 KCNN3 KCNQ2 KCP KDELR3 KDM2A KDM2B KDM5D KIAA0040 KIAA0408 KIAA0513 KIAA1671 KIDINS220 KIF11 KIF16B KIF18A KIF20B KIF22 KIF2C KIF4A KIF5B KLB KLF1 KLF4 KLK1 KLK4 KMT2A KMT2C KNDC1 KNL1 KRT12 KRT15 KRT31 KRTAP2-1 KRTAP4-2 KRTAP4-4 KRTAP4-6 KRTAP4-7 KRTAP9-4 KRTAP9-9 KRTCAP2 L3MBTL4 LAMB1 LAMC3 LAPTM4A LAPTM5 LARGE1 LATS1 LCA5L LCP2 LGALS9 LGI2 LHX6 LIG1 LIMA1 LIMD1 LIMK2 LMBRD1 LMBRD2 LMF1 LMLN LMO7 LOC100288966 LPCAT3 LPP LRCH1 LRIT1 LRMDA LRRC1 LRRC27 LRRC37A LRRC37A3 LRRC41 LRRC46 LRRC4C LRRN2 LSG1 LSM4 LSP1 LTK LUC7L LURAP1L LY96 LYG1 LYPD6 LYRM9 MAGEA1 MAGEA2 MAGEA3 MAGEB3 MAGEC2 MAGED2 MAGEH1 MAL MAML2 MANEA MAP1B MAP2 MARCHF1 MARF1 MARVELD1 MBL2 MBNL1 MCM10 MCM2 MCM3 MCM5 MCM7 MCM8 MCOLN1 MCOLN3 MECP2 MED17 MED31 MED4 MEIS2 MEP1B METTL15 METTL3 MFAP1 MGAT4A MGAT5 MGST3 MICAL3 MICB MINK1 MIXL1 MKI67 MKLN1 MKNK1 MLX MME MMRN1 MOCS2 MORN5 MPC1 MPP3 MPZL1 MRE11 MRGPRX1 MROH9 MRPL49 MS4A1 MSI2 MSR1 MTA2 MTERF4 MTMR2 MTRF1L MTX1 MUC1 MUC3A MUC3B MUC8 MYBL2 MYCBP2 MYH10 MYH14 MYH3 MYH7 MYH7B MYH9 MYLK MYO5B MYO5C MYO6 MYOC MYRIP MZB1 MZT1 N4BP2L2 NAA16 NAA40 NACA2 NADSYN1 NARS2 NASP NAT10 NAV1 NCAPD3 NCAPG2 NCAPH NCAPH2 NCKIPSD NDC80 NDRG2 NEDD4 NEK2 NEK6 NEK9 NENF NETO2 NEU1 NFATC3 NFKB1 NFKBIB NFKBID NFKBIE NFKBIZ NFRKB NFU1 NIN NIPAL2 NKAIN4 NKD2 NKX3-1 NLGN1 NLRP5 NME9 NMUR2 NOD2 NOG NOL12 NOL3 NOL8 NOMO1 NOS1 NOX4 NPHP1 NPIPA1 NPIPB3 NR1I3 NR3C2 NR5A2 NRCAM NRDE2 NRG1 NRL NRXN3 NSD1 NSG2 NSMCE4A NSUN3 NSUN5 NT5C3B NTAN1 NUCB2 NUCLEOLIN NUDC NUDT1 NUDT15 NUMA1 NUP160 NUP58 NUP62 NUP98 NUS1 NXNL1 NXPE1 NXPE3 NXPE4 OBSL1 OCLN ODAD2 OGFOD1 OGT OPHN1 OR10A4 OR1A2 OR2B3 OR2H1 OR2L13 OR51M1 OR5I1 OR6A2 OR7C1 OR8B2 ORAI2 ORC1 OS9 OST4 OSTM1 OTUD7B P2RX3 P2RY6 P3H3 P4HTM PABPN1 PACS2 PACSIN2 PAGE4 PAPPA2 PAQR3 PARP8 PARP9 PARPBP PASK PATZ1 PAX5 PAXX PBDC1 PBLD PCCA PCDH11X PCDHB9 PCLO PCNA PCNT PCSK6 PCSK7 PDE7A PDE8B PDGFD PDGFRL PDLIM1 PDZD8 PECAM1 PEG3 PELI2 PELO PERP PEX14 PEX26 PGBD1 PGCKA1 PGM5 PGRMC2 PHF11 PHF8 PHKA2 PI3 PIERCE1 PIEZO1 PIK3AP1 PILRB PIN4 PIRT PKD2L2 PKP2 PLAAT3 PLAG1 PLCG1 PLCZ1 PLD3 PLK4 PLOD2 PLP2 PLSCR3 PNLDC1 PNN PNRC1 POLA1 POLA2 POLD3 POLDIP3 POLE2 POLQ POLR2J POU2AF1 POU2F1 PPARD PPFIA3 PPFIBP1 PPFIBP2 PPP1R13L PPP1R16B PPP2R1B PPP2R3A PPP2R3C PPP2R5C PPP3CC PPY PRDM10 PRDM5 PRDM9 PRDX4 PRKAA2 PRM2 PROK2 PROSER1 PRPSAP2 PRR20A PRR4 PRR5 PRRT1 PRSS22 PRUNE1 PSAPL1 PSG6 PSMB1 PSMB4 PSMC3 PSMC3IP PSMD7 PTAFR PTP4A3 PTPN3 PTPRCAP PTPRG PUF60 PUSL1 PVRIG PXN PXT1 PYY QSER1 QSOX2 R3HCC1L RAB11FIP5 RAB13 RAB30 RAB3A RAB8B RAB9B RAD18 RAD51 RAD51AP1 RAD54L RALGPS2 RANGAP1 RAPGEF1 RAPSN RBBP4 RBBP7 RBBP8 RBFA RBM11 RBM19 RBM26 RBM28 RBM38 RBM4 RBM4B RBMS2 RBP4 RCC1 RCC1L RCOR1 REC8 REL REPS1 RERE RFC3 RFFL RFX6 RGPD1 RGS1 RGS13 RHBDL3 RHOBTB3 RHOH RHOQ RHPN2 RIPOR2 RIPOR3 RNASEH2B RNF130 RNF144B RNF167 RNF32 RNPEP RNPS1 ROBO3 ROPN1B RPH3A RPRD2 RPS10 RPS27L RRAS2 RRP7A RSPH3 RTN1 RTN2 RUBCNL S100A4 S100A6 SAE1 SAMD10 SAMD3 SAMD4A SART1 SASH3 SAT2 SBF2 SCARB1 SCN1A SCN3A SCN8A SCN9A SEC11C SEC16B SEC63 SEL1L SELENOI SELPLG SEPTIN6 SEPTIN8 SEPTIN9 SERPINB8 SERPINI1 SET SF1 SF3B5 SFPQ SFTPD SH2D4B SH3PXD2A SH3RF1 SHLD1 SHOX2 SIAH3 SIK3 SIL1 SINHCAF SIPA1L1 SIRAL2 SIRT4 SKA1 SKIL SLAMF1 SLAMF7 SLC17A5 SLC18A2 SLC19A2 SLC1A4 SLC20A2 SLC22A17 SLC25A15 SLC25A23 SLC25A3 SLC25A42 SLC26A7 SLC33A1 SLC35F2 SLC35G2 SLC36A1 SLC38A4 SLC38A7 SLC39A10 SLC41A1 SLC44A4 SLC46A1 SLC4A8 SLC50A1 SLC51B SLC5A6 SLC6A15 SLC6A16 SLC6A3 SLC9A5 SLC9C2 SLCO3A1 SMAD7 SMC1A SMCHD1 SMG9 SMOX SMPD1 SMPD3 SMYD2 SNRNP200 SNRNP25 SNRNP27 SNRNP70 SNRPA1 SNRPD3 SNU13 SNX19 SNX3 SOCS6 SOS1 SP100 SPACA9 SPAG7 SPATA2L SPATA45 SPATA7 SPCS1 SPCS3 SPN SPNS2 SPRR1A SPTBN1 SQLE SRC SRD5A3 SREK1IP1 SRGAP1 SRRM4 SRRT SRXN1 SS18 SSX2 ST3GAL4 STAB1 STAG3 STARD10 STARD9 STIL STING1 STK17A STK4 STX11 STX3 SYNE1 SYNPO SYTL3 TACC3 TAF4B TAF6L TAFA5 TAS2R16 TAS2R4 TBC1D16 TBC1D28 TBC1D31 TBC1D8 TBL1X TBL1XR1 TBL1Y TBPL1 TCF19 TCOF1 TCTN1 TDP1 TEAD1 TENT4A TENT4B TEX15 TFDP1 TFF3 TFRC TGFBR2 TIMM10B TIMM22 TIPE3 TIPIN TKT TKTL1 TLCD5 TLN2 TMCC1 TMCO1 TMED2 TMEM107 TMEM116 TMEM117 TMEM119 TMEM123 TMEM125 TMEM131L TMEM132A TMEM135 TMEM14C TMEM151B TMEM165 TMEM200C TMEM214 TMEM217 TMEM231 TMEM234 TMEM256 TMEM59 TMEM86A TMOD3 TMPRSS11B TMPRSS5 TMPRSS6 TMTC1 TMTC4 TNFRSF19 TNFRSF1A TNK2 TOM1L2 TOP3B TOPBP1 TOX TP53BP1 TP63 TPD52L1 TPP2 TRAF1 TRAF3 TRAF4 TRAF5 TRAM1 TRAPPC1 TRIM15 TRIM44 TRIM49 TRMO TRPC1 TRPM5 TRPM7 TRPV2 TRRAP TSPAN7 TTF2 TTLL5 TTLL7 TTR TUBGCP3 TUBGCP6 TXNDC5 TXNL1 UBASH3B UBE2D1 UBE2J1 UBE2Q1 UBR4 UBR5 UBXN2A UCHL1 UCN2 UCN3 ULK2 ULK4 UPK1A USP36 USP4 USP6NL USP8 USP9Y USPL1 UTP11 UTY UVRAG VAMP2 VAT1 VCX2 VCY VEPH1 VHL VOPP1 VPS13C VPS13D VSIG1 VSIG2 VTA1 VWA8 WBP4 WDFY2 WDFY3 WDHD1 WDR4 WDR76 WHRN WIPF1 WNT7A WRNIP1 WSCD1 WT1 WWOX XAGE2 XK XPO1 XPO4 XRCC2 YAF2 YEATS2 YIPF2 YJU2 YLPM1 ZBTB25 ZBTB7A ZC2HC1A ZC2HC1B ZC3H12C ZCWPW2 ZDHHC11 ZFP37 ZFTA ZFYVE26 ZMIZ2 ZMYND19 ZNF195 ZNF20 ZNF217 ZNF221 ZNF225 ZNF239 ZNF32 ZNF320 ZNF326 ZNF350 ZNF358 ZNF382 ZNF391 ZNF417 ZNF423 ZNF432 ZNF474 ZNF483 ZNF493 ZNF524 ZNF546 ZNF547 ZNF554 ZNF565 ZNF571 ZNF579 ZNF592 ZNF618 ZNF620 ZNF624 ZNF628 ZNF669 ZNF678 ZNF7 ZNF701 ZNF80 ZNF814 ZNF83 ZNF844 ZPR1 ZSCAN2 ZSCAN31 ZWINT
Column: PMIC-25--s004.xlsx-Transcriptomics_Datasets_DEGs-Unnamed_10

Genes (55): ACSF3 ATIC ATP6V0D1 BUB3 CA1 CBX3 CIRBP DCPS DDT EIF3D EIF3G EIF3M EIF4A2 EIF4B HMGB1 HNRNPD HNRNPK HNRNPUL1 HNRNPUL2 IGF2R IL16 ILF2 ILF3 ITGA4 JCHAIN LTA4H MATR3 MDH1 MIF NAP1L1 NAXE NME2 NUCLEOLIN NUMA1 OTUB1 PABPC4 PAFAH1B3 PARK7 PCBP1 PECAM1 PSMC6 PSME1 PSME2 PTBP1 RPL27A RPS5 SCFD1 SET SFPQ SLC3A2 SNRPA1 SNRPD2 SRSF1 TMEM109 TRMT112
Column: PMIC-25--s002.xlsx-55_Validated_Proteins-Blue_nominal_p-value_0_05_Red_Log2FC_0_FC_Fold_Change_Green_Log2FC_0_FC_Fold_Change

Paper: PMC12381911
